Paper: PMC8060032 (part 1 of 2)
Source: Rummagene, which extracts columns of genes from supplementary tables. Genes are given as human symbols even where the study used another organism, and not in the table's order.

Column: elife-63115-supp3.xlsx-ST3d-Supplementary_File_3d_Correlation_between_the_FEV1_Pathways_in_cancer_PES_and_gene_expression_in_the_geuvadis_cohort; elife-63115-supp3.xlsx-ST3e-Supplementary_File_3e_Correlation_between_the_FVC_Pathways_in_cancer_PES_and_gene_expression_in_the_geuvadis_cohort
Caption: we constructed a genome-wide PGS for FEV1 and FVC at six different p-value thresholds (**Supplementary file 3a**)  Pharmagenic enrichment score profiles and transcriptome-wide association study results.(a) Genome-wide polygenic score (PGS) of lung function in the Hunter Community Study cohort. (b) Pharmagenic enrichment scores tested in the Hunter Community Study cohort (unadjusted for genome-wide PGS). (c) Association of pharmagenic enrichment scores (PES) with lung function in the Hunter Community Study cohort – covariation for genome-wide PGS. (d) Correlation between the FEV1pathways in cancer PES and gene expression in the Geuvadis cohort. (e) Correlation between the FVC pathways in cancer PES and gene expression in the Geuvadis cohort. (f) Correlation between the FVC ECM PES and gene expression in the Geuvadis cohort. (g) Correlation between the FEV1extension of telomeres PES and gene expression in the Geuvadis cohort. (h) Correlation between the FEV1dilated cardiomyopathy PES and gene expression in the Geuvadis cohort. (i) Correlation between the FVC class b2 secretin PES and gene expression in the Geuvadis cohort. (j) Correlation between the FVC circadian clock PES and gene expression in the Geuvadis cohort. (k) Transcriptome-wide association study (TWAS) of FEV1 using lung tissue-derived SNP weights. (l) Transcriptome-wide association study (TWAS) of FVC using lung tissue-derived SNP weights. (m) Transcriptome-wide association study (TWAS) of FEV1 using whole blood-derived SNP weights. (n) Transcriptome-wide association study (TWAS) of FVC using whole blood-derived SNP weights. (o) Transcriptome-wide association study (TWAS) of cigarettes per day using whole blood-derived SNP weights. (p) Transcriptome-wide association study (TWAS) of ever vs. never smoked using whole blood-derived SNP weights. (q) Transcriptome-wide association study (TWAS) of cigarettes per day using brain (DLPFC)-derived SNP weights. (r) Transcriptome-wide association study (TWAS) of ever vs. never smoked using brain (DLPFC)-derived SNP weights. (s) Transcriptome-wide association study (TWAS) of cigarettes per day using lung tissue-derived SNP weights. (t) Transcriptome-wide association study (TWAS) of ever vs. never smoked using lung tissue-derived SNP weights. (u) Transcriptome-wide association study (TWAS) of cigarettes per day using brain (Nucleus accumbens)-derived SNP weights. (v)Transcriptome-wide association study (TWAS) of ever vs. never smoked using brain (Nucleus accumbens)-derived SNP weights. (w) Candidate drug–gene interactions with lung function increasing potential based on the sign of the TWAS Z value
Genes (283): ABL1, AKT1, AKT2, AKT3, APC, APC2, APPL1, AR, ARAF, ARNT, ARNT2, AXIN1, AXIN2, BAD, BAX, BCL2, BCL2L1, BCR, BID, BIRC2, BIRC3, BIRC5, BMP2, BMP4, BRAF, BRCA2, CASP3, CASP8, CASP9, CBL, CBLB, CCDC6, CCNA1, CCND1, CCNE1, CCNE2, CDC42, CDH1, CDK2, CDK4, CDK6, CDKN1A, CDKN1B, CDKN2A, CDKN2B, CHUK, CKS1B, COL4A1, COL4A2, COL4A4, COL4A6, CREBBP, CRK, CRKL, CSF1R, CSF2RA, CSF3R, CTBP1, CTBP2, CTNNA1, CTNNA2, CTNNB1, CUL2, CXCL8, CYCS, DAPK1, DAPK2, DAPK3, DCC, DVL1, DVL2, DVL3, E2F1, E2F2, E2F3, EGF, EGFR, EGLN1, EGLN3, ELOB, ELOC, EP300, EPAS1, ERBB2, ETS1, FADD, FAS, FGF11, FGF12, FGF17, FGF18, FGF2, FGF7, FGF8, FGF9, FGFR1, FGFR3, FH, FLT3, FLT3LG, FN1, FOS, FOXO1, FZD1, FZD2, FZD3, FZD4, FZD5, FZD6, FZD7, FZD8, FZD9, GLI1, GLI3, GRB2, GSK3B, GSTP1, HDAC1, HDAC2, HGF, HHIP, HIF1A, HRAS, HSP90AA1, HSP90AB1, HSP90B1, IGF1, IGF1R, IKBKB, IL6, ITGA2, ITGA2B, ITGA3, ITGA6, ITGAV, ITGB1, JAK1, JUN, JUP, KIT, KITLG, KRAS, LAMA1, LAMA2, LAMA3, LAMA5, LAMB1, LAMB2, LAMB3, LAMC1, LAMC2, LEF1, MAP2K1, MAP2K2, MAPK1, MAPK10, MAPK3, MAPK8, MAPK9, MAX, MDM2, MET, MITF, MLH1, MMP9, MSH2, MSH3, MSH6, MTOR, MYC, NFKB1, NFKB2, NFKBIA, NKX3-1, NOS2, NRAS, PAX8, PDGFA, PDGFB, PDGFRA, PDGFRB, PGF, PIAS1, PIAS2, PIAS3, PIAS4, PIK3CA, PIK3CB, PIK3CD, PIK3CG, PIK3R1, PIK3R2, PIK3R3, PIK3R5, PLCG1, PLCG2, PLD1, PML, PPARD, PPARG, PRKCA, PRKCB, PTCH1, PTCH2, PTEN, PTGS2, PTK2, RAC1, RAC2, RAC3, RAD51, RAF1, RALA, RALB, RALBP1, RALGDS, RARA, RARB, RASSF1, RB1, RBX1, RELA, RET, RHOA, RUNX1, RXRA, RXRB, SHH, SKP2, SLC2A1, SMAD2, SMAD3, SMAD4, SMO, SOS1, SOS2, SPI1, STAT1, STAT3, STAT5A, STAT5B, STK36, STK4, SUFU, TCF7, TCF7L1, TCF7L2, TFG, TGFA, TGFB1, TGFB2, TGFB3, TGFBR1, TGFBR2, TP53, TPM3, TPR, TRAF1, TRAF2, TRAF3, TRAF4, TRAF5, TRAF6, VEGFA, VEGFB, VEGFD, VHL, WNT10A, WNT10B, WNT11, WNT16, WNT2, WNT2B, WNT3, WNT3A, WNT4, WNT5A, WNT5B, WNT6, WNT7B, WNT8B, WNT9A, XIAP

Column: elife-63115-supp3.xlsx-ST3f-Supplementary_File_3f_Correlation_between_the_FVC_ECM_PES_and_gene_expression_in_the_geuvadis_cohort
Genes (586): A2M, ABI3BP, ADAM10, ADAM11, ADAM12, ADAM15, ADAM17, ADAM18, ADAM19, ADAM20, ADAM21, ADAM22, ADAM23, ADAM28, ADAM32, ADAM8, ADAM9, ADAMDEC1, ADAMTS12, ADAMTS13, ADAMTS14, ADAMTS16, ADAMTS17, ADAMTS4, ADAMTS6, ADAMTS7, ADAMTSL1, ADAMTSL2, ADAMTSL3, ADAMTSL4, ADAMTSL5, AEBP1, AGRN, AMBP, AMH, ANGPT2, ANGPTL1, ANGPTL2, ANGPTL4, ANGPTL6, ANXA1, ANXA11, ANXA2, ANXA3, ANXA4, ANXA5, ANXA6, ANXA7, ANXA9, AREG, ARTN, ASTL, BCAN, BDNF, BGLAP, BMP1, BMP2, BMP3, BMP4, BMP6, BMP8A, BMP8B, C17orf58, C1QL3, C1QTNF1, C1QTNF3, C1QTNF4, C1QTNF6, C1QTNF9, C1QTNF9B, CBLN2, CBLN3, CCBE1, CCL1, CCL17, CCL19, CCL20, CCL22, CCL25, CCL28, CCN1, CCN3, CCN6, CD109, CD209, CHAD, CHADL, CHRDL1, CILP, CILP2, CLC, CLCF1, CLEC11A, CLEC12A, CLEC17A, CLEC18A, CLEC18B, CLEC18C, CLEC2B, CLEC2D, CLEC4A, CLEC4C, CLEC4E, CLEC4G, CLEC4M, CLEC6A, CLEC7A, CNTF, COCH, COL10A1, COL11A2, COL13A1, COL15A1, COL16A1, COL18A1, COL19A1, COL1A1, COL1A2, COL22A1, COL23A1, COL24A1, COL27A1, COL28A1, COL2A1, COL3A1, COL4A1, COL4A2, COL4A3, COL4A4, COL4A5, COL4A6, COL5A1, COL5A2, COL5A3, COL6A1, COL6A2, COL6A3, COL6A6, COL7A1, COL8A1, COL8A2, COL9A1, COL9A2, COL9A3, COLEC11, COLEC12, COLQ, COMP, CPAMD8, CRELD1, CRELD2, CRIM1, CRISPLD2, CRLF3, CSF1, CSF2, CSF3, CSPG4, CSPG5, CST3, CST7, CSTA, CSTB, CTF1, CTHRC1, CTSA, CTSB, CTSC, CTSD, CTSF, CTSH, CTSK, CTSL, CTSO, CTSS, CTSV, CTSW, CTSZ, CX3CL1, CXCL10, CXCL12, CXCL13, CXCL14, CXCL8, CXCL9, DMBT1, EBI3, ECM1, ECM2, EDIL3, EFEMP2, EGF, EGFL6, EGFL7, EGFL8, EGLN1, EGLN3, ELFN1, ELFN2, EMID1, EMILIN1, EMILIN2, EMILIN3, EREG, EYS, F12, F13A1, FAM20A, FAM20B, FBLN2, FBLN5, FBN1, FBN2, FGF11, FGF12, FGF17, FGF18, FGF2, FGF7, FGF8, FGF9, FGFBP2, FGFBP3, FGL2, FLG, FLT3LG, FMOD, FN1, FNDC8, FRAS1, FREM1, FREM2, FSTL1, FSTL3, GAS6, GDF11, GDF15, GDF7, GDF9, GDNF, GH1, GPC1, GPC2, GPC4, GPC5, HAPLN3, HBEGF, HCFC1, HCFC2, HGF, HHIP, HMCN1, HMCN2, HMSD, HPSE, HPX, HRNR, HSPG2, HTRA3, HTRA4, HYAL1, HYAL2, HYAL3, HYAL4, IFNA1, IFNA13, IFNA2, IFNA6, IFNB1, IFNG, IGF1, IGFALS, IGFBP2, IGFBP3, IGFBP4, IGFBP6, IGFBPL1, IGSF10, IL10, IL11, IL12A, IL12B, IL13, IL15, IL16, IL17C, IL17D, IL18, IL19, IL1A, IL1B, IL1RN, IL23A, IL24, IL26, IL4, IL6, IL7, IMPG1, IMPG2, INHBA, INHBC, INHBE, INSL3, ISM1, ISM2, ITIH1, ITIH3, ITIH4, ITIH5, KAZALD1, KCP, KITLG, LAMA1, LAMA2, LAMA3, LAMA5, LAMB1, LAMB2, LAMB3, LAMC1, LAMC2, LGALS1, LGALS14, LGALS3, LGALS4, LGALS8, LGALS9, LGALS9B, LGALS9C, LGALSL, LIF, LMAN1, LOX, LOXL2, LOXL3, LOXL4, LRG1, LTA, LTB, LTBP1, LTBP2, LTBP3, LTBP4, MASP2, MATN1, MATN2, MDK, MEGF10, MEGF11, MEGF6, MEGF8, MEGF9, MEP1B, MFAP1, MFAP3, MFAP5, MFGE8, MMP11, MMP14, MMP15, MMP16, MMP17, MMP19, MMP20, MMP23B, MMP24, MMP25, MMP7, MMP9, MMRN1, MMRN2, MST1, MSTN, MUC1, MUC12, MUC13, MUC19, MUC20, MUC22, MUC3A, MUC4, MUC6, NAA80, NCAN, NGLY1, NID1, NID2, NODAL, NPNT, NRG2, NRG4, NRTN, NTN1, NTNG1, NTNG2, NYX, OGFOD1, OGFOD2, OGN, OSM, OVGP1, P3H1, P3H2, P3H3, P4HA1, P4HA2, P4HA3, P4HTM, PAPLN, PAPPA, PAPPA2, PARM1, PCOLCE, PCOLCE2, PCSK6, PDGFA, PDGFB, PDGFD, PGF, PIK3IP1, PLAT, PLAU, PLG, PLOD1, PLOD2, PLOD3, PLXDC1, PLXDC2, PLXNA1, PLXNA2, PLXNA3, PLXNA4, PLXNB1, PLXNB2, PLXNB3, PLXNC1, PLXND1, PODNL1, POMZP3, PRG2, PRG4, PRSS12, PSPN, PXDN, PXDNL, RSPO1, S100A1, S100A10, S100A11, S100A13, S100A14, S100A2, S100A3, S100A4, S100A5, S100A6, S100A9, SBSPON, SCUBE2, SCUBE3, SDC1, SDC3, SDC4, SEMA3A, SEMA3B, SEMA3D, SEMA3F, SEMA4A, SEMA4B, SEMA4C, SEMA4D, SEMA4F, SEMA4G, SEMA5A, SEMA5B, SEMA6A, SEMA6C, SEMA7A, SERPINA1, SERPINA9, SERPINB1, SERPINB10, SERPINB2, SERPINB6, SERPINB8, SERPINB9, SERPIND1, SERPINE1, SERPINE2, SERPINE3, SERPINF1, SERPINF2, SERPING1, SERPINH1, SERPINI1, SFRP1, SFTPA1, SFTPA2, SHH, SLIT1, SMOC1, SNED1, SPARC, SPARCL1, SPOCK1, SPOCK2, SPON2, SPP1, SRGN, SRPX, ST14, SULF1, SULF2, SVEP1, TCHH, TECTA, TGFA, TGFB1, TGFB2, TGFB3, TGFBI, TGM1, TGM2, TGM4, TGM5, THBS1, THBS2, THBS3, THBS4, THSD4, TIMP1, TIMP2, TINAG, TINAGL1, TLL2, TNC, TNF, TNFAIP6, TNFSF10, TNFSF11, TNFSF12, TNFSF13, TNFSF13B, TNFSF14, TNFSF15, TNFSF4, TNFSF8, TNFSF9, TNN, TNXB, TPO, TSKU, USH2A, VCAN, VEGFA, VEGFB, VWA1, VWA5A, VWA5B2, VWA7, VWC2, VWCE, VWDE, VWF, WFIKKN1, WNT10A, WNT10B, WNT11, WNT16, WNT2, WNT2B, WNT3, WNT3A, WNT4, WNT5A, WNT5B, WNT6, WNT7B, WNT8B, WNT9A, XCL1, XCL2, ZFP91, ZP2, ZP3

Column: elife-63115-supp3.xlsx-ST3g-Supplementary_File_3g_Correlation_between_the_FEV1_Extension_of_telomeres_PES_and_gene_expression_in_the_geuvadis_cohort
Genes (27): DKC1, DNA2, FEN1, LIG1, NHP2, PCNA, POLA1, POLA2, POLD1, POLD2, POLD3, POLD4, POLE, POLE2, PRIM1, PRIM2, RFC2, RFC3, RFC4, RFC5, RPA1, RPA2, RPA3, RUVBL1, RUVBL2, TERT, WRAP53

Column: elife-63115-supp3.xlsx-ST3h-Supplementary_File_3h_Correlation_between_the_FEV1_Dilated_cardiomyopathy_PES_and_gene_expression_in_the_geuvadis_cohort
Genes (71): ACTB, ACTC1, ACTG1, ADCY1, ADCY2, ADCY3, ADCY4, ADCY5, ADCY6, ADCY7, ADCY9, ADRB1, ATP2A2, CACNA1C, CACNA1D, CACNA1F, CACNA2D1, CACNA2D2, CACNA2D4, CACNB1, CACNB2, CACNB3, CACNB4, CACNG3, CACNG4, CACNG8, DAG1, DMD, EMD, GNAS, IGF1, ITGA1, ITGA10, ITGA11, ITGA2, ITGA2B, ITGA3, ITGA4, ITGA5, ITGA6, ITGA7, ITGA9, ITGAV, ITGB1, ITGB3, ITGB4, ITGB5, ITGB7, ITGB8, LAMA2, LMNA, MYBPC3, MYH6, MYH7, MYL2, PRKACA, PRKACB, PRKX, SGCA, SGCB, SLC8A1, TGFB1, TGFB2, TGFB3, TNF, TNNC1, TPM1, TPM2, TPM3, TPM4, TTN

Column: elife-63115-supp3.xlsx-ST3i-Supplementary_File_3i_Correlation_between_the_FVC_Class_b2_secretin_PES_and_gene_expression_in_the_geuvadis_cohort
Genes (60): ADGRE1, ADGRE2, ADGRE3, ADGRE5, ADM, ADM2, CALCB, CALCRL, CD55, FZD1, FZD2, FZD3, FZD4, FZD5, FZD6, FZD7, FZD8, FZD9, GCGR, GHRHR, GIPR, GNAS, GNB1, GNB2, GNB3, GNB4, GNB5, GNG10, GNG11, GNG12, GNG2, GNG3, GNG4, GNG5, GNG7, GNG8, GNGT2, PTCH1, PTCH2, PTH1R, PTHLH, RAMP1, RAMP2, SHH, SMO, VIPR1, WNT10A, WNT10B, WNT11, WNT16, WNT2, WNT2B, WNT3, WNT3A, WNT4, WNT5A, WNT6, WNT7B, WNT8B, WNT9A

Column: elife-63115-supp3.xlsx-ST3j-Supplementary_File_3j_Correlation_between_the_FVC_Circadian_clock_PES_and_gene_expression_in_the_geuvadis_cohort
Genes (50): ATF2, BHLHE40, BHLHE41, BMAL1, BMAL2, BTRC, CLOCK, CPT1A, CREB1, CREBBP, CRY1, CRY2, CSNK1D, CSNK1E, CUL1, DBP, ELOVL3, EP300, FBXL3, HDAC3, HELZ2, HIF1A, MED1, MEF2C, MEF2D, NAMPT, NCOA1, NCOA2, NCOA3, NCOA6, NCOR1, NOCT, NPAS2, NR1D1, NR3C1, PER1, PER2, PPARA, PPARGC1A, RORA, RPS27A, RXRA, SERPINE1, SKP1, SMARCD3, SREBF1, TBL1X, TBL1XR1, TGS1, UBA52

Column: elife-63115-supp3.xlsx-ST3u-Unnamed_1; elife-63115-supp3.xlsx-ST3v-Unnamed_1
Genes (2010): A4GNT, AACS, AASDHPPT, ABCA6, ABCA7, ABCA9, ABCB9, ABCC5, ABCC9, ABCF2, ABCG4, ABHD12, ABHD12B, ABHD15, ABL2, ABR, ACAD9, ACADS, ACAP2, ACAT2, ACCS, ACKR2, ACKR3, ACOT1, ACOT2, ACOT4, ACOT6, ACP6, ACP7, ACSF3, ACSM3, ACSM5, ACSS2, ACTR8, ADA, ADAD2, ADAM8, ADAM9, ADAMTS12, ADAMTS13, ADAMTS18, ADAMTS2, ADAMTS8, ADAT1, ADAT2, ADCK1, ADCY10, ADHFE1, ADI1, ADISSP, ADPRM, ADRA1A, ADRA2A, ADSS2, AFF3, AGA, AGAP4, AGMAT, AGMO, AGT, AHI1, AHRR, AIFM2, AK8, AK9, AKAP3, AKR1C2, AKR1C3, ALB, ALDH16A1, ALDH8A1, ALG10, ALG12, ALG1L2, ALG8, ALKBH5, ALLC, ALMS1, AMACR, AMDHD2, AMPD3, AMT, AMZ1, ANAPC4, ANGEL1, ANKFY1, ANKIB1, ANKRD18B, ANKRD27, ANKRD30B, ANKRD36B, ANKRD65, ANO5, ANO7, ANXA11, ANXA13, ANXA3, ANXA5, AP1M1, AP1S3, AP3S2, AP4M1, APC2, APIP, APLP1, APOBEC3C, APOBEC3G, APOC4, APP, APPL1, AQP5, AREL1, ARFIP1, ARHGAP27, ARHGAP33, ARHGEF19, ARHGEF35, ARL1, ARL14EP, ARL16, ARL17A, ARL17B, ARL6IP5, ARL8A, ARMC1, ARMC10, ARMC2, ARTN, ASAH2, ASAH2B, ASAP1, ASB5, ASB8, ASCC2, ASNSD1, ASPDH, ASRGL1, ATAD3B, ATAD3C, ATAD5, ATF1, ATG10, ATG14, ATIC, ATP10B, ATP23, ATP5MC2, ATP6V0A2, ATP6V0E2, ATP6V1E2, ATP8B3, ATPAF2, ATRIP, AXDND1, B3GALT6, B3GAT2, B3GAT3, BAALC, BAIAP3, BARD1, BATF3, BBOF1, BBS9, BCAS4, BCAT2, BCL2L11, BCO2, BDH2, BEND6, BEST3, BET1L, BHLHA15, BHMT, BICD2, BIN3, BKGD, BLOC1S2, BLTP3A, BLVRA, BMPR1A, BOD1L1, BORCS7, BPHL, BRF1, BRIX1, BROX, BRSK1, BSND, BTNL8, C12orf60, C12orf75, C15orf40, C19orf33, C19orf44, C19orf53, C1GALT1, C1QTNF6, C1orf159, C1orf50, C1orf53, C20orf203, C2CD2L, C2orf80, C3orf18, C4orf33, C5orf34, C6orf163, C8orf34, C8orf58, C9orf72, CABCOCO1, CACNB2, CACNB3, CALHM6, CAMKV, CAMLG, CAMTA1, CANX, CAPG, CAPN8, CAPN9, CAPS, CARD10, CARD18, CARD8, CARNMT1, CASP7, CASP9, CAST, CAT, CATSPERZ, CAV1, CBL, CBLN3, CBR1, CC2D1B, CCBE1, CCDC116, CCDC122, CCDC127, CCDC141, CCDC15, CCDC152, CCDC154, CCDC163, CCDC167, CCDC169, CCDC170, CCDC171, CCDC174, CCDC190, CCDC25, CCDC32, CCDC40, CCDC57, CCDC66, CCDC69, CCDC7, CCDC71, CCDC78, CCDC8, CCDC82, CCDC88B, CCDC90B, CCDC93, CCKAR, CCM2L, CCNB1IP1, CCND3, CCNJ, CCT6B, CCZ1, CCZ1B, CD151, CD2BP2, CD38, CD46, CD8B2, CDA, CDC123, CDC26, CDC7, CDCA3, CDH23, CDK10, CDK3, CDK5RAP3, CDK7, CDO1, CDRT4, CDS2, CENPH, CENPK, CENPM, CENPP, CENPQ, CENPV, CEP104, CEP112, CEP135, CEP164, CEP192, CEP250, CEP295, CEP43, CEP63, CEP85, CEP89, CERS3, CERS5, CES1, CES5A, CFAP100, CFAP119, CFAP210, CFAP54, CFAP95, CFI, CGB2, CHAD, CHAF1A, CHCHD2, CHCHD5, CHD1L, CHLSN, CHN2, CHPT1, CHRFAM7A, CHRNA3, CHRNA5, CHRNE, CHST10, CHST5, CHST9, CHSY3, CHURC1, CIAO3, CIB2, CILP2, CISD1, CKAP2, CKM, CKMT2, CLBA1, CLCNKA, CLDN15, CLDN4, CLDN9, CLEC10A, CLEC12A, CLEC18A, CLEC18C, CLEC3A, CLEC4G, CLHC1, CLIC5, CLXN, CMPK1, CNDP2, CNGA1, CNKSR1, CNOT6L, CNPY4, CNTN3, CNTNAP2, CNTNAP4, COA1, COA5, COA8, COG4, COG6, COL16A1, COL24A1, COL26A1, COL28A1, COL5A3, COL6A1, COLEC11, COQ5, COQ6, CORO6, CORO7, COX11, COX6B1, COX7A1, COX8A, CPA2, CPAP, CPNE1, CPNE3, CPSF1, CPSF2, CPT1B, CPXM1, CRCP, CRIPTO, CRLF3, CROCC, CRYBB2, CRYGA, CRYZ, CSDC2, CSGALNACT1, CSGALNACT2, CSMD2, CSNK1G2, CSNK1G3, CSRP2, CTCF, CTDSP1, CTSB, CTSF, CTSV, CTU2, CWF19L1, CXCR2, CYB561, CYB5R3, CYBA, CYBC1, CYP11A1, CYP1A1, CYP24A1, CYP2A7, CYP2D6, CYP2D7, CYP2E1, CYP4A22, CYP4F3, CYP4V2, CYTH2, D2HGDH, DARS2, DAW1, DBF4B, DCAF13, DCBLD2, DCDC1, DCPH1, DCST2, DCT, DCXR, DDT, DDX11, DDX31, DDX4, DDX42, DDX51, DDX55, DDX59, DECR2, DEF8, DENND4A, DENND6B, DFFB, DGCR2, DGCR6, DHFR, DHODH, DHRS1, DHRS11, DHRS4, DHRS4L2, DHRS7, DHX34, DIAPH3, DIS3L, DISP2, DLGAP2, DMAC2L, DMGDH, DNA2, DNAH1, DNAH2, DNAH7, DNAJC15, DNLZ, DOHH, DPF3, DPM2, DPP8, DPPA4, DPY19L3, DPYS, DRAM2, DRC11, DRC3, DRC4, DRC8, DRICH1, DSCC1, DSTYK, DTD1, DUS2, DUS3L, DYDC2, DYNC2LI1, DYNLT5, EARS2, EBNA1BP2, EBPL, ECD, ECH1, ECHDC3, ECI2, ECM1, ECRG4, EDEM2, EEF1AKMT2, EEF1AKMT3, EFCAB11, EFCAB6, EFCAB7, EFHB, EFHC1, EFS, EIF2A, EIF2AK1, EIF2B2, EIF2B3, EIF3C, EIF5A, EIPR1, ELAC2, ELP3, EMC1, EME2, EMILIN3, EML3, ENOSF1, ENPP2, ENTPD3, ENTPD4, EPDR1, EPG5, EPHA5, EPHB2, EPHX2, EPO, EPX, ERAP1, ERAP2, ERCC3, ERMAP, ERV3-1, ESPL1, ESPNL, ESYT2, ETFDH, EXO5, EXOC3, EXOC6, EXOSC6, EXOSC8, F11R, F7, FAAH, FAAP24, FABP1, FAHD1, FAIM, FAM114A1, FAM149A, FAM153A, FAM169A, FAM171B, FAM194C, FAM20B, FAM221A, FAM227A, FAM234B, FAM241A, FAM3C, FAM47E, FAM47E-STBD1, FAM89A, FANCM, FARP2, FARSA, FAS, FASTK, FASTKD1, FASTKD3, FAT2, FBF1, FBP1, FBXL22, FBXO25, FBXO27, FBXO36, FBXO38, FBXO42, FBXO7, FCAR, FCGBP, FCRLB, FEZ2, FFAR4, FGFR4, FIBCD1, FIBP, FIGNL1, FKBP11, FLACC1, FLCN, FLG, FLVCR1, FLYWCH1, FMN1, FN3KRP, FOLH1, FOXD4, FOXD4L1, FOXN2, FOXRED1, FRA10AC1, FREM2, FRS3, FSCN2, FSIP2, FTCD, FTCDNL1, FTSJ3, FUT2, FXN, FYN, FZD7, G3BP2, GAK, GALNT3, GALNT8, GAR1, GARIN1A, GARIN5A, GAS2L1, GASK1A, GATC, GBP3, GCDH, GCLM, GCSH, GDI2, GEMIN7, GEN1, GFPT2, GFRA1, GFRA4, GGCT, GGCX, GGH, GGNBP2, GGPS1, GIGYF1, GINM1, GJB2, GLIPR1L2, GLO1, GLTP, GMDS, GNAQ, GNAZ, GNB1L, GNG10, GNLY, GNMT, GNPDA2, GOLGA6L4, GOLGA8H, GOLGA8N, GORAB, GOSR1, GPAM, GPATCH2L, GPIHBP1, GPNMB, GPR108, GPR135, GPR156, GPR171, GPR179, GPR35, GPR75-ASB3, GPRC5B, GPX1, GRIN3B, GRK4, GRK7, GRPEL1, GSAP, GSDMB, GSDMD, GSDME, GSK3B, GSTM1, GSTM2, GSTM3, GSTM4, GSTM5, GSTO2, GSTP1, GSTT1, GSTT2B, GSTZ1, GTF2H1, GTF2H2, GTF2H5, GTF2IRD2, GTF3A, GTPBP10, GUCA1B, GUF1, GXYLT2, H3-3A, HAAO, HACD4, HACE1, HAGH, HARS1, HAS3, HAUS2, HAUS4, HBS1L, HCN3, HDAC10, HEATR3, HEBP1, HEMK2, HES6, HEXB, HIBCH, HIGD1A, HLTF, HMBS, HMG20A, HMGXB3, HMOX2, HNRNPA1L2, HPR, HPS1, HPS4, HRAS, HRNR, HSD17B12, HSD17B14, HSPA4, HTATIP2, HTR1D, HYAL3, HYCC2, ICA1L, ICAM3, ICMT, ID1, IDUA, IER2, IER3IP1, IFI27L1, IFI27L2, IFIT1, IFIT5, IFRD1, IFT122, IFT140, IFT38, IFT74, IGHMBP2, IGSF22, IGSF5, IKBIP, IL10RB, IL13, IL15RA, IL17RC, IL18R1, IL1R1, IL21R, IL33R, IL36R, ILRUN, IMMT, INCA1, INF2, INPP1, INPP5B, INPP5E, INTS1, INVS, IPO8, IQCB1, IQCN, IQGAP1, IQUB, IRAG1, IRAK1BP1, ISOC1, ITGAV, ITGB3BP, ITGB4, ITIH4, ITPA, ITPRIPL1, IVD, JAK2, JAKMIP3, JAM2, JAM3, JPH3, KAT8, KCNAB3, KCNJ11, KCNJ3, KCNK4, KCNN3, KCNS1, KCTD21, KDM4C, KDM8, KHDC1L, KHK, KIAA1143, KIAA1614, KIF15, KIF25, KIF2C, KIF6, KISS1, KIZ, KLB, KLHDC4, KLHDC8A, KLHL14, KLHL7, KLRC1, KLRC2, KLRC3, KLRC4, KLRK1, KNOP1, KNSTRN, KPNA1, KRABD5, KRI1, KRT23, KRT81, KRTAP5-10, KRTAP5-7, KRTAP5-9, KYAT3, L3HYPDH, LARP1, LARS1, LARS2, LATS1, LAYN, LCA5L, LCE1E, LCN12, LCN15, LCNL1, LDAH, LDB3, LDHC, LDLRAP1, LEFTY1, LEPROT, LGALS8, LIG3, LILRA6, LIMD1, LINGO1, LIPT1, LMAN1L, LMBR1, LMF1, LMOD1, LNPK, LONP1, LPIN1, LRIT3, LRP12, LRP1B, LRP4, LRP6, LRPPRC, LRRC19, LRRC20, LRRC25, LRRC27, LRRC37A, LRRC37A2, LRRC38, LRRC39, LRRC46, LRRC47, LRRC61, LRRCC1, LRRIQ3, LRRK2, LRRN2, LSG1, LTB4R, LXN, LY6K, LY75, LYRM2, LYRM9, LYSMD4, MAEA, MAEL, MALRD1, MAMSTR, MAN1B1, MAN2C1, MAP1B, MAP1LC3A, MAP2K5, MAP3K21, MAP6D1, MAPDA, MAPK12, MAPK13, MAPK8IP1, MC1R, MCCC1, MCFD2, MCM6, MCM8, MCOLN2, MCOLN3, MCPH1, MCUR1, MDGA1, MDH1B, ME3, MEAK7, MED15, MED20, MEIOB, MESD, MESP2, MET, METTL15, METTL18, METTL27, METTL2B, METTL6, MFF, MFSD2A, MFSD6, MGAM, MGAT3, MGMT, MGRN1, MIA3, MICU2, MIF4GD, MIPEP, MKRN2, MKX, MLST8, MMAB, MMEL1, MMP24OS, MNT, MOGS, MON1B, MORN1, MORN4, MPHOSPH8, MPI, MPP2, MRC1, MRE11, MRGPRF, MRM2, MROH6, MRPL14, MRPL19, MRPL20, MRPL21, MRPL23, MRPL28, MRPL35, MRPL43, MRPS10, MRPS5, MRTO4, MS4A14, MSH3, MSH4, MSH6, MSL1, MSRA, MST1R, MSTO1, MTAP, MTBP, MTCH2, MTERF4, MTG1, MTG2, MTHFD1, MTHFR, MTLN, MTMR2, MTMR3, MTR, MTRF1L, MTRR, MUC1, MUC20, MUC4, MUL1, MVB12A, MXD3, MXRA7, MXRA8, MYO18A, MYO3A, MYO5A, MYOM2, MYRFL, MYSM1, MZT2A, MZT2B, NAA25, NAAA, NAALAD2, NAGA, NAPEPLD, NAPG, NAPRT, NARS2, NAT9, NAXE, NBAS, NBPF10, NBPF3, NCAPD2, NCEH1, NCKIPSD, NCOR1, NCOR2, NDE1, NDUFA10, NDUFA3, NDUFAF1, NDUFAF2, NDUFAF4, NDUFS1, NDUFS6, NECTIN1, NEFL, NEFM, NEK1, NEK11, NF1, NFATC3, NFRKB, NFU1, NGLY1, NIF3L1, NIPAL1, NIPBL, NIPSNAP1, NIPSNAP3A, NIT1, NIT2, NKAIN1, NKAIN4, NLRC3, NLRP1, NLRP2, NME1, NME1-NME2, NME3, NME4, NME7, NME9, NMRAL1, NMRK1, NNT, NOC3L, NOC4L, NODAL, NOL10, NOL6, NOMO1, NOS2, NOSTRIN, NOTCH3, NPAT, NPEPL1, NPHP3, NPHP4, NPIPA1, NPIPA3, NPIPA5, NPIPB3, NPIPB7, NPRL3, NQO1, NQO2, NR1I2, NRF1, NRG4, NRIP2, NSA2, NSFL1C, NSMCE4A, NSUN2, NSUN6, NT5C, NT5DC3, NT5E, NTAQ1, NTN5, NTPCR, NUDT12, NUDT13, NUDT14, NUDT18, NUDT2, NUDT8, NUDT9, NUP107, NUP210L, NUP42, NUP50, NUP54, NUP85, NUPR2, NUSAP1, NUTM2A, NUTM2B, NUTM2E, NWD1, OBSCN, ODAD1, ODF2L, OGFOD1, OGFR, OGN, OLR1, OPN4, OR11H7, OR13A1, OR14I1, OR2L13, OR2W3, OR3A2, OR7A5, OR7D2, ORMDL1, OSCP1, OSGEP, OST4, OTUD3, OVOL1, OXER1, P2RX1, P2RY11, PA2G4, PABPC1L, PACRGL, PACS1, PAQR3, PARP4, PASK, PAX8, PAXX, PBLD, PCARE, PCBP3, PCCB, PCDHA10, PCDHA11, PCDHA13, PCDHA9, PCDHB10, PCDHB2, PCDHB3, PCDHB8, PCDHGA10, PCGF6, PCLO, PCM1, PCMTD1, PCNX1, PCSK2, PDCD5, PDCD6, PDCD6IP, PDE1A, PDE4C, PDGFRL, PDHB, PDLIM2, PDPN, PDPR, PDZD8, PEAK1, PEBP1, PENK, PEPD, PERP, PEX6, PEX7, PFKFB3, PGAP3, PGBDF, PGGHG, PGM2, PGPEP1, PHACTR4, PHLDB3, PIBF1, PICK1, PIF1, PIGC, PIGH, PIGN, PIGQ, PIGX, PIGZ, PIK3C3, PILRA, PILRB, PINLYP, PIP5KL1, PISD, PITRM1, PIWIL2, PKD1L1, PKDREJ, PKN1, PLA2G12A, PLA2G4B, PLA2G4C, PLA2G4D, PLA2G5, PLAC8, PLCE1, PLEKHA6, PLEKHG5, PLEKHH2, PLEKHM1, PLOD2, PLXDC1, PM20D1, PMS2, PMVK, PNLDC1, PNMA8A, PNPLA2, PNPLA5, PNPLA7, PNRC2, POFUT3, POFUT4, POLDIP2, POLDIP3, POLE, POLI, POLR1A, POLR1B, POLR2E, POLR2J2, POLR3H, POMGNT2, POMZP3, POPDC3, POR, PPA1, PPA2, PPCDC, PPFIA1, PPIC, PPIE, PPIL3, PPM1F, PPM1M, PPP1R14B, PPP2R1B, PPP3CC, PPP4R4, PPWD1, PRB1, PRB2, PRCC, PRDX5, PRKCD, PRKDC, PRKG1, PRKRIP1, PRLHR, PRLR, PRMT7, PROC, PROCA1, PRODH, PROM2, PROSER3, PRPF4, PRPH2, PRPSAP1, PRPSAP2, PRR4, PRSS12, PRSS3, PRSS36, PRSS37, PRSS51, PRSS55, PRXL2A, PSCA, PSMA4, PSMB1, PSMC5, PSMD13, PSMD4, PSMF1, PSMG4, PSPH, PSRC1, PSTPIP1, PTBP2, PTDSS2, PTGR1, PTGR2, PTK2, PTPN11, PTPN13, PTPRCAP, PTPRN, PUS1, PUS10, PVRIG, PWP2, PXK, PYGB, PYGL, PYROXD2, QRICH2, QRSL1, QSER1, QTGAL, RAB11FIP1, RAB27A, RAB29, RAB36, RAB40C, RAB43, RAB6A, RAB6C, RABGEF1, RAD51C, RAD52, RAD54L, RAET1G, RALGAPA1, RAPGEF3, RAPGEFL1, RASGRP4, RASL12, RBBP5, RBFA, RBL2, RBM19, RBM20, RBM23, RBM38, RBM43, RBM44, RBM6, RBP1, RCCD1, RCVRN, RDM1, REEP2, RERE, RESP18, RETSAT, RFT1, RFWD3, RGPD8, RGR, RGS12, RGS19, RHBDL3, RHCE, RHD, RHPN2, RIBC2, RIF1, RIOK1, RLBP1, RMC1, RMDN1, RMI2, RNASEH2B, RNASEH2C, RNF123, RNF149, RNF167, RNF183, RNF185, RNF212, RNF24, RNF40, ROGDI, ROPN1B, RP9, RPA2, RPAP1, RPH3AL, RPIA, RPL11, RPL12, RPL36AL, RPL9, RPRM, RPS20, RPS23, RPS26, RPS6KB2, RPS7, RPS9, RPTOR, RRM1, RRN3, RRP12, RRP15, RRP1B, RRP7A, RSAD1, RSPH1, RSU1, RTL10, RTP4, RWDD2B, RWDD3, S100A10, S100A13, SAAL1, SACK1H, SAMD15, SANBR, SAP18, SAP25, SARDH, SASS6, SAT2, SATB1, SAXO2, SBF2, SCAMP2, SCAP, SCAPER, SCD5, SCIMP, SCML4, SCN11A, SCN1A, SCNN1D, SCRG1, SCRN2, SCYL3, SDCCAG8, SDHAF4, SDR16C5, SDR39U1, SEC14L6, SEC23B, SEC61A2, SEC61G, SEL1L2, SELENOI, SEMA4D, SENP7, SERF1A, SERPINC1, SERPIND1, SERPINF2, SETD4, SETD6, SETD9, SETDB2, SF3B2, SFI1, SFTPA2, SFTPD, SFXN4, SGCE, SGO2, SH2B2, SH2D7, SH3YL1, SHC2, SHFL, SHISA3, SHISA4, SHLD2, SHPK, SIGLEC14, SIL1, SIMC1, SIRAL2, SIRPB1, SIRT3, SIRT5, SIRT6, SKIC3, SKOR1, SLAMF8, SLC13A3, SLC14A1, SLC15A2, SLC1A7, SLC22A31, SLC22A5, SLC25A17, SLC25A24, SLC25A26, SLC25A27, SLC25A34, SLC25A39, SLC25A41, SLC25A48, SLC25A51, SLC26A1, SLC26A8, SLC27A2, SLC27A5, SLC27A6, SLC28A2, SLC2A5, SLC2A6, SLC30A9, SLC33A1, SLC35E2B, SLC35F2, SLC35F5, SLC35G1, SLC35G5, SLC39A10, SLC40A1, SLC43A1, SLC4A11, SLC51B, SLC5A4, SLC5A9, SLC66A1, SLC66A2, SLC7A9, SLC9A3, SLC9C2, SLC9D1, SLFN13, SLFN5, SLN, SMAD9, SMC2, SMCP, SMDT1, SMIM19, SMIM22, SMIM26, SMIM8, SMOC2, SMPDL3B, SMTNL1, SMYD4, SMYD5, SNAI1, SNAP29, SNAP47, SNF8, SNORC, SNRNP25, SNRNP27, SNRPC, SNUPN, SNX15, SNX16, SNX19, SNX27, SNX31, SNX9, SOCS4, SOHLH2, SOX4, SPATA1, SPATA20, SPATA3, SPATA32, SPATA7, SPATA9, SPATC1L, SPC24, SPEF2, SPG21, SPINK9, SPIRE2, SPPL2A, SPSB2, SPTBN5, SPTSSB, SRP72, SRPK1, SRR, SRXN1, SSBP1, ST14, ST7L, ST8SIA5, STAC2, STAG3, STAP2, STARD10, STEAP1, STEAP2, STK31, STK38L, STKLD1, STMN3, STON1, STPG1, STPG3, STRADA, STRC, STRN3, STX19, STX3, STX4, STYX, SUCLA2, SUCNR1, SUFU, SUGP2, SULT1A1, SULT1A2, SULT1C2, SULT2B1, SULT4A1, SUMF1, SUMF2, SUOX, SUPT3H, SUPT5H, SURF1, SURF6, SUSD1, SUSD2, SVBP, SYCE1L, SYCE3, SYCP2L, SYNE3, SYT1, SYT12, SYT3, TAF1C, TAF3, TAMM41, TAPBPL, TAS2R14, TAS2R4, TBC1D10C, TBC1D2, TBC1D26, TBC1D31, TBC1D5, TBC1D7, TBC1D9B, TBX6, TC2N, TCEA3, TCERG1L, TCFL5, TCP11L1, TDO2, TDP2, TDRD12, TDRD6, TDRD9, TEAD2, TECTB, TEFM, TELO2, TEN1, TESMIN, TEX14, TEX26, TEX9, TFG, TGM1, THAP5, THEM4, THEM6, THNSL2, THOC7, TIMM10, TIMM13, TIMP4, TIPIN, TIPRL, TLCD3A, TMA7, TMC4, TMED5, TMEM116, TMEM165, TMEM167A, TMEM168, TMEM17, TMEM184B, TMEM220, TMEM229B, TMEM230, TMEM232, TMEM237, TMEM26, TMEM38A, TMEM50B, TMEM63C, TMEM80, TMEM81, TMEM8B, TMEM9, TMEM97, TMEM98, TMOD3, TMPRSS5, TMPRSS6, TNFRSF10C, TNFRSF11A, TNFSF4, TNNI3K, TOGARAM2, TOP3A, TOP3B, TOR1B, TOX4, TPGS2, TPM2, TPPP, TPRA1, TPRG1L, TPSB2, TPSD1, TPST2, TRAF1, TRAPPC12, TRAPPC4, TRAPPC6B, TRDN, TREX1, TRIM13, TRIM4, TRIM45, TRIM65, TRIM69, TRIM72, TRIM73, TRIOBP, TRIP4, TRIT1, TRMO, TRMT112, TRMT44, TRNT1, TRPC6, TRPM2, TRPV2, TRRAP, TSFM, TSGA10, TSHR, TSLP, TSNARE1, TSPAN11, TSPAN17, TSPAN9, TSPYL6, TSTD1, TTC12, TTC19, TTC23, TTC27, TTC3, TTC31, TTC32, TTC4, TTC9C, TTF2, TTLL1, TTLL12, TTLL13, TTLL6, TUBA1C, TUBB6, TUBG2, TUBGCP4, TUBGCP5, TUBGCP6, TUFM, TULP1, TULP3, TUT4, TVP23B, TWSG1, TXNDC15, TXNDC16, TXNL4A, TXNRD2, TYW1, TYW1B, TYW5, U2AF1, U2AF1L4, UBAC1, UBC, UBOX5, UBXN2B, UBXN6, UCHL3, UFSP2, UHRF2, UIMC1, ULK4, UMODL1, UNC5CL, UPB1, UPK1A, UPK3A, UPK3B, UPK3BL1, UQCC6, UROS, USP35, USP36, USP4, USP49, USP6NL, UTP18, UVRAG, UVSSA, VAMP1, VAPB, VASH1, VASH2, VCAM1, VILL, VIM, VN1R1, VPREB3, VPS11, VPS13A, VPS28, VPS29, VPS41, VPS53, VPS8, VSTM5, VTN, VWA8, VWC2, VWDE, WARS2, WASF3, WBP2NL, WDPCP, WDR11, WDR18, WDR41, WDR5B, WDR6, WDR73, WDR86, WDR97, WDSUB1, WFDC3, WFIKKN1, WIPF1, WNT3, WWOX, XBP1, XKR9, XRCC4, XRCC5, XRRA1, YARS2, YBEY, YEATS4, YIPF2, YIPF7, YME1L1, ZAP70, ZBED11, ZBTB32, ZBTB45, ZC2HC1C, ZCWPW1, ZDHHC24, ZFAND4, ZFP1, ZFP14, ZFP69, ZFYVE19, ZGRF1, ZIK1, ZMAT2, ZMYND12, ZNF100, ZNF101, ZNF117, ZNF124, ZNF138, ZNF142, ZNF155, ZNF160, ZNF169, ZNF17, ZNF177, ZNF180, ZNF195, ZNF197, ZNF208, ZNF211, ZNF229, ZNF236, ZNF25, ZNF251, ZNF254, ZNF257, ZNF266, ZNF281, ZNF296, ZNF30, ZNF320, ZNF333, ZNF33B, ZNF34, ZNF347, ZNF396, ZNF404, ZNF417, ZNF418, ZNF419, ZNF425, ZNF443, ZNF445, ZNF454, ZNF461, ZNF467, ZNF471, ZNF488, ZNF496, ZNF500, ZNF506, ZNF514, ZNF524, ZNF528, ZNF530, ZNF534, ZNF549, ZNF559, ZNF561, ZNF565, ZNF568, ZNF575, ZNF577, ZNF579, ZNF584, ZNF586, ZNF589, ZNF605, ZNF607, ZNF608, ZNF623, ZNF626, ZNF638, ZNF649, ZNF660, ZNF667, ZNF670, ZNF680, ZNF682, ZNF696, ZNF717, ZNF718, ZNF736, ZNF738, ZNF749, ZNF786, ZNF814, ZNF846, ZNF85, ZNF853, ZNF880, ZNF883, ZNF93, ZNG1A, ZP3, ZSCAN18, ZSCAN21, ZSWIM7, ZXDC, ZYG11B
